Paper: PMC6390110
Gene lists read by software from the paper's tables and supplementary files (Rummagene). Names were converted to human gene symbols, whatever the organism studied; row order is not kept.

Column: am-2018-03-193.nxml--Gene
Caption: redundant listings left 31 variants. These were preliminarily interpreted using Polyphen2, MutationTaster, and Sift (**Table 1**)  Exome sequencing probandACTN3AGBL1CLIC5FHL3HRCIGFN1KCNJ12LRRC14BMAFAPPP1R3APRKCQTTN
Genes (12): ACTN3, AGBL1, CLIC5, FHL3, HRC, IGFN1, KCNJ12, LRRC14B, MAFA, PPP1R3A, PRKCQ, TTN
